Source: Rummagene, which extracts columns of genes from supplementary tables. Genes are given as human symbols even where the study used another organism, and not in the table's order.

Genes (11): MAPK8, CDK1, IL6, MAPK1, CDK4, IL1B, PPARG, TNF, CDK2, MAPK14, JUN
Column: BMRI2021-6660087.nxml--Gene
Caption: of the above 11 involved ovarian cyst-related targets of Jingshu granules is shown in **Table 4**  Information regarding ovarian cyst-related targets of Jingshu granulesCDK1CDK2CDK4IL1BIL6JUNMAPK1MAPK14MAPK8PPARGTNF

Paper: PMC7875638
